Source: Rummagene, which extracts columns of genes from supplementary tables. Genes are given as human symbols even where the study used another organism, and not in the table's order.

Genes (14): GDF9, FABP4, BGLAP, SOX10, AMH, SOX2, FOXL2, BMP15, GAPDH, ADIPOQ, RUNX2, POU5F1, LPL, B3GAT1
Column: 13287_2025_4346_MOESM1_ESM.docx-1-Gene

Paper: PMC12076839
